Paper: PMC7764500
Source: Rummagene, which extracts columns of genes from supplementary tables. Genes are given as human symbols even where the study used another organism, and not in the table's order.

Column: vdaa155_suppl_supplementary_table_s1.docx-0-Table_S1_-_Mutations_identified_in_targeted_sequencing_of_gcGBM_cohort_2
Caption: 28.5%; P < .0011 and RB1 (75% vs 8.65%; P < .0001; Figure 3E, **Supplementary Table S1**)  Click here for additional data file
Genes (39): ARID1B, ATR, BUB1B, CHD2, DAXX, EPCAM, GEN1, GLI2, KAT6B, KIF1B, KMT2C, KMT2D, NF1, NOTCH3, NSD1, PBRM1, PIK3CA, POLD1, POLE, POLQ, PRKDC, PTCH1, PTEN, RB1, RECQL4, ROS1, RPA1, SERPINA1, SLC49A4, SMARCA4, SMC3, SRY, TANC1, TERT, TFE3, TP53, TP53BP1, TRAF3, TSC2
